Paper: PMC7347497
Source: Rummagene, which extracts columns of genes from supplementary tables. Genes are given as human symbols even where the study used another organism, and not in the table's order.

Column: main.nxml--Gene
Caption: qPCR. The primer pairs for qPCR were designed using the assembled RNA-Seq sequence data (**Table 1**)  Sequences of the PCR primers used in this studyβ-actinTNFAIP8L2TMEM74BTMEM40TTC5RGCCKCNU1-5MYPNGPX8GJB4COL23A1COL16A1CRBNADGRD1
Genes (12): ADGRD1, COL16A1, COL23A1, CRBN, GJB4, GPX8, MYPN, RGCC, TIPE2, TMEM40, TMEM74B, TTC5
